Paper: PMC11934218
Gene lists read by software from the paper's tables and supplementary files (Rummagene). Names were converted to human gene symbols, whatever the organism studied; row order is not kept.

Column: JEV2-14-e70056-s004.xlsx-Sheet1-RT-qPCR_primers
Genes (50): ITGB6, ITGA4, ITGA9, ITGB4, ITGA2B, ITGB8, NT5E, ACTB, GSTP1, ITGA7, GLS2, GGT1, ITGAV, GPX7, GSTM2, GCLM, ITGA6, ITGB7, GPX4, GAPDH, ITGB1, MFGE8, POU5F1, GLS, ITGAM, NFE2L2, ITGA11, MGST1, GSS, GCLC, ITGAE, ITGAX, ITGA10, ITGAD, ITGB2, ITGB3, SLC7A11, GSTM1, ITGA5, DNM2, VIM, NANOG, ITGA3, DNM1, ITGAL, ITGA2, ITGA8, ITGA1, ITGB5, GSR
